Paper: PMC8083901
Gene lists read by software from the paper's tables and supplementary files (Rummagene). Names were converted to human gene symbols, whatever the organism studied; row order is not kept.

Column: Table_2.docx-0-Genes
Caption: previous studies (Su et al., 2004; Tiong et al., 2014; Chang et al., 2016) (**Supplementary Table 2**)  Click here for additional data file
Genes (14): BRCA1 CDKN2A EGFR FLNA KRAS MET MSH2 PARP1 PLK1 RAD54B RB1 SGK2 STK17A TP53
